Paper: PMC13695281 (part 2 of 2)
Gene lists read by software from the paper's tables and supplementary files (Rummagene). Names were converted to human gene symbols, whatever the organism studied; row order is not kept.

Column: 13046_2026_3854_MOESM4_ESM.xlsx-Two_sample-tests_Pat_2_Pat_1-Gene_name
Genes (2048): APMAP ACO2 TUBB4B GLRX PTPN6 PRPH TOMM40 EXOSC4 PRCC HSD17B10 NENF PGRMC1 NUP50 RPL23 ACIN1 ERP44 SLC25A5 IFI16 SPRR1A NNT LTF DHCR7 COPB2 OAT EMC8 PDHX CYRIB HMGA2 ACOT13 GFUS MUC2 SEPTIN2 MPZL1 SLC39A14 BASP1 P4HB NUP210 IPO5 GLS S100A4 GOLGB1 RPS23 TRA2B SRP54 PPL RPS28 CYC1 UBE2I TXNDC17 MTDH SDHA MGME1 ABLIM1 GPC6 H1-3 TOMM20 PRMT1 ADRM1 MRPS31 ATP1B3 FDPS PSMB3 CISD1 COPZ1 CDH1 FAM120A DDB1 ZNF878 SFXN1 PSMA7 NAPSA ERCC2 TNS1 CPNE3 TOP2A YME1L1 RO60 NDUFA9 RAN NUP107 PSMB4 ALDH18A1 SCFD1 LAMTOR2 MTHFD2 DCAF7 CRISPLD1 RIGI AFDN H2BC5 MDC1 UGP2 SERPING1 CALM3 SF3A1 ARID1A PURB HNRNPU KRT1 LAMA4 APOL2 H3-7 CRKL DIAPH1 CARS2 SAR1A ARF5 ZNF107 NCLN MATR3 HTRA2 CASP1 TRIM29 COLGALT1 IFIT1 GAPDH COL4A1 CPA3 SMARCA4 DLD GFM1 MRPL41 SP100 COL18A1 TGFB1I1 PFN2 POLR1C SH3BGRL3 NUP37 TRIM28 CAVIN3 RPS2 EMILIN1 LETM1 MRPL53 DNAJC9 PSMD11 FDXR SUMO2 EPCAM MACROH2A1 CORO1C REEP5 RABEP1 ALDH1A3 ME2 TARS1 CD9 BPIFA2 KRT4 EMC2 AEBP1 DDX47 STOML2 EPRS1 MPO KRT6B MYO18A RPS14 NUP93 ZNF207 ACTR2 PSME3IP1 HNRNPA3 MRM1 RPS25 EPHX1 NID2 RUFY2 PSMD12 APCS PDHB TINAGL1 A1BG HPX LTBP1 ABCE1 GOT2 CAPN5 SMAD9 PNPT1 RAB11A HTATSF1 EIF2S3 S100A9 MRPL24 BAIAP2 NAT10 CAPN1 FKBP3 PSMD13 SLC1A5 NPEPPS CCT6B TCOF1 ESYT2 TWSG1 HSPH1 NFU1 DBN1 DDX46 OSBPL11 EIF3B SOD1 MAN2B2 SSR1 MDH2 LRRC59 GCA GRWD1 FLOT2 DCN ERH PIGR LMAN1 GARS1 IDH2 DNAJB1 IRAG1 NIPBL SMTN CHERP ISG15 PPP2R5D BGN PPM1G ARF3 PDAP1 PPIF SACM1L DMBT1 AKR7A2 SLC25A24 TP53BP1 RPS3 PPA1 HLA-B RBM28 DPP4 FUBP1 HSPE1 YTHDF3 DNTTIP2 RBM22 RPL37A GMPPA MT-ATP8 KRT6C POLR2A SNRPC JAGN1 RRAS MVP RPS11 AIFM1 ZC3HAV1 DARS1 PTGES2 DNAJA3 CIAO2B DDRGK1 ARL6IP1 INF2 KRT5 TGM3 HBA1 FECH SMC4 ILF2 KPNA4 IK HNRNPDL DOP1B GATAD2B SFPQ RPL27A SLC25A22 TAX1BP3 RACK1 PUF60 PSMD4 DAP3 ILF3 S100A14 HLA-A CCT3 ESD KIAA1217 STX7 ZG16B LEMD2 RBMS2 HLA-C GART PRPF8 EIF3G PSMD6 PPP5C CCT7 SLC25A6 ASPH CNOT12 SLC16A7 EIF4G1 CTNND1 VPS35 PELP1 ATP6V1B2 MKI67 SQOR ACTL6A UBE2L3 DCTN2 UTP18 OTUB1 LTBP2 PDIA6 STT3B DECR1 SNRPB TRABD NDUFS8 HBB UBAP2L CRYAB TIMM9 COPG1 NES RPL6 HMGCL SERPINH1 APEX1 RPL10 COX7C TMX1 ANXA8 H4C1 ITPA HEXB GFPT1 THOC2 HSPA1L SRSF10 RNH1 MCM4 PSMD14 PTBP3 GTPBP10 RPL30 PTPA FBLN5 MRPL50 TMCO1 TOMM34 CKAP5 SCAMP3 RPN1 RPLP0 ACAT1 DCAF12L1 SPR RAB3D YLPM1 RPS29 ZNF638 PALLD CRIP2 NAP1L4 TUBA1A GLIPR2 CAT HYOU1 GCLC PLG POLR2E SMC3 MCM3 MYL9 SBSPON CHD4 LAMB2 IL1RN H2BC12 PHGDH LAMC1 ACACA BAX SMARCD2 RPL38 HSD17B4 PKP3 CTSZ MOGS GHRL SRRM2 SH3BGRL YBX1 TJP1 S100A10 DDX3Y CALD1 TAPBP HDAC2 COL6A1 SLC25A35 NIBAN2 FKBP4 HDGFL2 PRPS1 L2HGDH MCAM NIPSNAP2 ELOB DHX15 TPSAB1 RBM10 NDUFB7 SUN3 ACAN CPOX DMD PGM2 CLTB GET3 NOP58 RRS1 TFCP2 SOD3 LBR XPO1 PRDX4 GSTM4 GGCT TNPO1 EDF1 FXR1 NOMO2 BCR OAS2 CAND1 SAP18 C8orf82 S100P ZC3H3 SPOUT1 PRNP LMAN2 ITGB4 TMPO ATP5PB MFAP2 ATP5MG H1-5 CYB5R3 PLIN3 DST EFHD2 RPS9 APOA4 ATP5IF1 CST3 IARS2 GPX1 TAP1 DNAJC8 SMARCA5 UFL1 UACA HSDL2 SERPINF2 SLC25A13 DPEP2 RPL27 PARP1 ELK3 ACP1 RPN2 UBXN4 STK36 CNN2 GC MINPP1 COL1A2 DDX1 MTCH2 POLA2 HNRNPA0 ALDH3A2 GTF3C3 OSTC ACTA2 NUP35 APOA1 FHL1 SMNDC1 BCAM DYNLRB1 PLD3 SRPRA RECQL PRKCI GLB1 TTR LXN HNRNPD LAMA2 SHMT2 NUP98 SRSF7 SMC1A FOXK1 NDUFA10 SON PPP1R14B TGFBI RPL13 COL7A1 OCIAD1 HEXA RAP1B RBBP4 CIRBP KRT74 RAB11FIP1 NUCLEOLIN ATAD3B PLP2 CBX5 PRPF6 ELN MYOF PSMD7 PDLIM4 NPM1 NUP155 ACOX1 ITGA1 CARD10 PDIA5 SEPTIN8 SERPINB6 KNG1 RAB35 LTBP4 HSPA5 SNAP23 HSP90B1 RPL21 SAE1 UBE2C TM9SF2 DNAJB11 PRMT3 CARHSP1 ADAR HNRNPH3 EFTUD2 RPL7 MLKL TSFM MRPL12 PARVA FUBP3 NUDC NOP56 TIMCC MYLK4 CDK1 RPL19 PRKAR1A TSR1 STMN1 LMNB2 BAIAP2L1 ZC3H4 SERPINF1 MDH1 CHST14 TOR1AIP1 A2ML1 HSPG2 RAP2B DDX5 RPL9 JPT2 SNTB2 MACROH2A2 TRIP6 PLXNB2 SRSF4 HMGA1 HIBCH PSMA4 FXN TRAP1 RIDA RAC1 HNRNPA1 SPRR3 CLIC1 CES1 KPNA6 LYZ PACSIN3 TBC1D4 ATP5MK ARL3 ADD1 SEC11A ARSA GPAT3 FAM186A PRPF19 RCC1 SNRPG PREB IMPDH2 ZNF428 ACTR1A FBN1 NPM3 SETD7 RPL8 GANAB APOH DCD HNRNPUL1 SRI PGM5 DDX39B ATP5PO IMMT SNRPB2 PRORP PPIB SNRPA1 SNRPA NDUFB9 VBP1 MCCC2 SOD2 RPL14 GSN CTNNA1 ATP6V1E1 HNRNPC DNM2 NAXE RPS12 PDLIM2 LMNB1 KRAS TIMM8B KIAA1143 MRPL11 GET4 TFRC PTGES PARN MT1X FBLN2 MYH11 BTF3 HS2ST1 CA1 COL6A3 KRT76 NSUN2 PRRC1 S100A2 MAOB SUCLG1 MAP7 RALY LGALS3 TXNDC5 THRAP3 AARS2 RPL5 CASP8AP2 PLEKHG4 EPS8L2 NOC2L DHRS4 BCAP31 HADHA CBR3 SP3 SELENOM HK1 RANBP3 CRYBG1 RAB8A RPL29 SEC61B ALDH2 FYCO1 PCBP1 NONO COPS4 RPS6 AGK ASPA DDX23 EEF1D NPEPL1 EFHD1 MT-CO2 TRMT2A LSM3 GTF2I KNTC1 TAF15 SSBP1 RPL28 PSME1 CTPS1 ANXA4 HSPB6 FAM50A NID1 EIF1AX RPL34 EPDR1 UPF1 HECTD1 PRKDC FKBP8 FTH1 MARK2 ETF1 COPE RAB23 UQCRC1 BAG2 MZB1 DARS2 ALDH9A1 DBT RANGAP1 NDUFS1 HSPA8 CPT2 PDLIM3 PSMB7 MRPL19 DENR ALDH7A1 MAT2B HSPA1B HADH TUBG1 KRT6A AK2 LSM7 NUP205 NELFE RAB1B ANKRD6 TKT PDXK MAGOH SMC6 PSMA2 MYLK ATP2A2 PSMA6 AKR1B1 TIMM13 MYO6 MYH10 U2AF2 COPA CCT2 PMVK RAB2A CTSD DES SORBS3 PSMB9 SORBS2 ETFB SLC3A2 NRAS MRPS27 SPC24 LAS1L EIF4A3 RIF1 DDX3X PPP1R13L GDI2 NUMA1 SSRP1 NDUFA8 COPB1 ATP5F1A SLC25A3 AARS1 CCN3 TES NOLC1 SEC24D ARSB CKB HNRNPUL2 YIPF6 PSMB6 LYRM7 TOR1A PNP NME1 ITGB1 ABCB6 SNRPF F2 ATOX1 CPT1A GPD2 RPL15 POMP ATP1A1 RBM25 TPM2 GGT5 PDIA4 GAA NOP2 LAMTOR1 CAST POLR2B RPS19 RPS7 CALR ACAA1 ATP6V1A UNG NUB1 ZW10 ALDH1A1 HNRNPAB LGALS3BP VAPB MX1 HMGB3 HNRNPM LDB3 PABPC4 PRDX3 SLIRP YEATS4 PSAP BAG3 HMGCS2 NUTF2 GLA DNAJC10 VPS16 COL3A1 TRMT112 VAT1 RANBP1 NHERF1 KMT5B ACADVL VPS4B ERO1A ARL6IP6 SCP2 PRPF40A SH3BGRL2 STAG2 DDOST TAP2 DLG5 SERBP1 XRCC1 EIF3C GNB2 TP53 BSG RPLP2 TOP1 TMX2 PML ACTB RPL18A SRSF3 RAB14 FLNB SEC22B TF RPS10 ABI1 KPNB1 PPP2R5E MCM5 REXO2 LIN7C RPS3A ESYT1 MPST HPRT1 RSL24D1 UBXN1 CRIP1 ADH1B STIP1 EIF4EBP2 UNC45A OXR1 RPS17 XRCC6 TST SUMO1 MRPL4 CKAP4 KHDRBS1 GLRX5 GMPS TCEA1 PKP2 TMED10 CHCHD3 BYSL STUB1 PA2G4 VWA1 HSPB1 PFKP MANF BORCS7 UQCRH NUP214 KRT10 MYL12B PEBP1 PSIP1 PAICS PPP1R12A DCPS RPL31 GSR NME2 SCRIB C2CD4C LRPPRC AFM RNASE4 GCN1 FAM162A LAMP2 PPP1CA RHOT2 CD47 ABHD17C SSR4 UHRF1 PHB1 OLA1 ASH1L H2BC18 AHSG TNC EGFR SUPT16H CTNNB1 RAD21 MYH14 NCBP3 ZNF185 LARP7 PTPN1 RTN3 HDHD5 MLEC PFDN1 ARHGEF2 ETFA TM7SF2 MRPS23 SMARCC2 NDC1 MTHFD1 COX5A ZNF326 DLAT ALYREF HEBP2 PCBP2 BPI PTBP2 FASTKD4 CCT6A EEF1A1 COX6C PRSS3 HMGB2 RPRD1B CSTB ARHGEF7 NDUFB1 EPB41L1 SYNPO2 CPD FDX1 VASP NUDT5 PSMD3 PAFAH1B2 AFG3L2 SNRPD3 MMP14 HIGD1A GALK1 HPCAL1 ATP6V0A1 PMPCA COL15A1 SPTBN2 UQCRB PAFAH1B3 TJP2 SET NDUFA13 SPIN1 NAP1L1 EIF4G2 IFI35 PMPCB CMAS ACLY C4B TMOD3 PSMB10 DIABLO WASHC1 OPA1 PRPS2 YRDC DPT MIA3 VARS1 HCFC1 KCTD12 SNW1 SELENOF ALDH1B1 MYL6 BLMH TSTD1 PTGS2 H2BC3 MYEF2 SMU1 CCDC25 FTL MICALL2 RBM14 DEK NUP88 LGALS1 EIF4A2 GADD45GIP1 GYG1 SF3B5 LSR NIFK PPT1 UBE2K SPTLC1 PSMA5 DDX18 TOM1L2 CCDC137 SRRT SF3B1 RHOA PDIA3 RPL10A RPS13 TFB1M RPS26 TFG TMEM43 KIF2A DDX31 HAGH DHX36 VMA21 ARPC2 PPCDC PFAS CLPX ABHD11 TK1 GTPBP3 SELENBP1 RAB6A FUNDC2 CCS SQSTM1 HINT2 ECSIT LCP1 SAMHD1 WFS1 CD109 KGD4 CD59 KRT19 UPP1 CPSF2 SLC25A11 H2AC20 SLPI KTN1 SNX27 CRYM CYP51A1 ECPAS ACSL3 CAPZB HPDL GNAS COBLL1 BCAS1 HADHB LAGE3 DIDO1 SKIC8 RPL22 RAB5A OR6T1 LAMP1 ADAM17 SF3B2 ERP29 SHPK AIF1L NCBP1 PC SFN RTCB ELAVL1 PPP3CA AZGP1 WIZ VAMP3 ASNS SMARCC1 POLR1E CSRP1 KRT38 RCN1 NUDT3 PCDHA9 SERPINC1 SPRYD7 ITPR3 SF3B6 MFN1 COX7A2 CD70 PKM COL4A2 PABPC1 COL14A1 CTNNA2 DSG2 ACSL5 NDUFB11 PSMC2 NARS1 COMT APOE CST4 ALCAM RPLP1 RBM8A PRKACA POR GYS1 MYBBP1A CDKN2AIP PIP BANF1 CLNS1A SOAT1 PROCR CKMT1A EIF3L HSP90AB1 EIF2S2 PGR GLO1 U2SURP SERPINA6 SYN3 ARPC3 QARS1 DDI2 PLCXD2 ABHD10 HP1BP3 STX8 IARS1 RPS27A ZRANB2 FAM3C ALPP INTS1 CHAF1B MOB1A MRE11 TIMM8A PHB2 DGKE LIMA1 DRAP1 DDT HNRNPH1 AHNAK2 LARS1 COXFA4 MRPL38 MGMT EEF2 KRT8 TARS2 FBLIM1 MAP2K2 RAB1A PSMD9 XRCC5 PFDN6 SUB1 RPS15A MYG1 MESD CSK PLBD2 SPTBN1 RPL7A USP14 SRP14 CDV3 SRM UBA1 DPYSL3 SVOPL NFE2L3 OGN LONP1 DDX27 VTA1 CLPP AGO2 PGRMC2 RPL4 NDUFS3 CAMP GNG10 MCM2 DDX51 EHD4 CTSL MAP4K4 THBS4 DSTN PRDX5 SVIL OXCT1 FGB SRP9 RRBP1 RPL39 TRMT10C DNAJA2 PFKM LUM NEK5 MAGED2 MSH6 SEPTIN11 SNRNP70 PPIG LDHA HNRNPL KIF14 PDCD6 SHROOM2 AIDA ALAD UQCRC2 IFIT3 DYNLL2 LUC7L2 FIP1L1 RPS18 PRXL2A AP2M1 JUP GRHPR NDUFS5 COX4I1 PABPN1 H2AC21 NDUFS6 DHRS13 RAE1 EIF4H SF3A2 SARS1 SF1 PGM1 FNBP4 MRPL44 RPSA FARSB CEBPZ MAT2A H1-1 CSNK2A1 FABP3 LAMTOR5 CTTN PEA15 TUFM MFAP1 PTK7 ATL3 DSP SRP19 NHP2 EMD NDUFA5 USP7 MGP TPI1 GOLGA2 UFD1 RPS8 SAMM50 MORC2 XRN2 PPP6C CNDP2 MARVELD3 PSMC6 ATP5PD SART3 ANLN UBE2D3 MUC5B LIG3 RPA1 CANX COL2A1 SRPRB ACTG1 SPTAN1 TXNDC12 PRRC2B PLGRKT GPD1 THY1 RBM39 GRN SGTA GAPDHS RPS20 CCDC90B CBX3 GUK1 MYO1C PSMB2 AHCY ANXA6 CDC37 ARHGAP1 FERMT2 TPD52 IFITM3 NDRG1 FGA PSMB1 WDR1 SND1 PNKP KRT14 NEFL SKP1 NSD3 TMTC3 NEK9 CA6 BTN3A1 PPP1CC MTAP AKAP17A CDKN2A WARS1 HP PRPF3 DPP3 GNL1 SSB SARNP CST5 PRP4K DTYMK SLMAP UQCRQ OCIAD2 ACY1 STX12 UCHL5 ITGA3 KIF4A RALB PGP AK3 SLC39A7 ACAT2 KRT78 FEN1 THOC6 NEXN JCHAIN DNAJB4 ALDOC ETHE1 FNDC3B LAMC2 NPC2 CUL4B TARDBP CBR4 NDUFB10 SYNCRIP SNRNP200 COA3 RPL3 YARS2 MTCL1 ARFGEF3 ARL6IP5 BUD31 ADIRF IGF2BP2 H2AZ2 OAS3 DDX17 EIF5 GREM1 SRSF1 SORBS1 PTBP1 DEFA1 DYNC1LI1 MYO1B PLA2G2A MIMS1 CSRP2 STX17 CBX1 ENY2 SUGP2 RDH11 SMCHD1 NUCB1 YARS1 RSU1 PRCP ACADSB IDH3A BCLAF1 EEF1G IQGAP1 RBM4 FUS H2AC25 PTCD1 RNF213 HSPBP1 U2AF1 RAB21 GRPEL1 CAD ITIH2 LSAMP CHEK1 RPS5 TAF8 ACTN4 ABCC1 G6PD UBA2 RAB5C TIAL1 ATP2B4 RPL26 EHD1 CST2 KRT80 RPS27 MMAB TBK1 SUCLG2 ARPC4 CAMK2D KRT13 PRELP NUP58 TIMM44 VAPA NASP IPO4 PRSS1 YWHAB VDAC3 AP2A1 HSP90AA1 ATP6V1G1 HARS1 AATF SUSD2 SRSF9 ERLEC1 LSM6 HMGB1 GOLM2 CYCS ANXA2 LAP3 SAFB RUVBL1 RCN2 SMAD2 SMS CARS1 PAK2 SUCLA2 MVD PDXDC1 TUBA1C TFAM LMNA S100A16 RNPS1 TMOD1 TOMM70 ACAD9 SCRN1 DAZAP1 RAB18 VCP C5 TIGAR EIF6 TNXB NDUFV1 EIF1AD SNRPE CCAR1 UQCRFS1 MFAP4 APOA2 LDHB RAB10 FKBP5 EIF3F SEC23A PGAM1 RFC4 HSD17B12 IRGC MAPK1 HNRNPH2 ATP5F1B RSPRY1 TPD52L2 SHTN1 PTPN11 TPM1 MTREX PLS3 ARPC5L ARAP1 NMT1 ALDOA LIMS1 ICAM1 EIF4A1 LRRC47 GSTK1 SPCS2 TPR CTBP1 RAP1A SRSF5 EVPL PRDX1 KANK2 LRIF1 PRRC2A RSL1D1 MRPL23 TBL2 KRT15 SMARCE1 PYGL GLG1 COL1A1 NEDD4 NACA OGDH ATP5F1C MRPL43 S100A8 FH ANXA7 SH3KBP1 SERPINA1 UBQLN1 HNRNPK AGR3 MYDGF ATL2 FMOD IVD KARS1 TUBA4A CPSF6 CAPN2 GCLM DDX42 ARHGEF17 TAGLN UBE2N SF3A3 ANP32E TIMP3 BAZ1A SCIN CCT4 CD2AP GOSR1 PSMD8 PES1 CEP135 PRB2 VCL CALU HSPD1 HIBADH FLNA RTN4 YIF1A PDCD5 EPPK1 PCK2 RBBP7 PSMD5 QTRT1 MISP AIMP2 SERPINB5 SEC24C DHX9 S100A6 AGPS CISD2 ECI1 PCNP MAPRE1 NIT2 RPL24 GSTM3 DHRS7 HACL1 MAGOHB BRIX1 CHMP4B TACSTD2 MGST1 DSC2 SCCPDH PSMA3 RDX NDUFC2 SYNPO SKIC2 MIDEAS PPP1CB MUC19 STAT1 GOLGA3 MCM6 COPS8 PCMT1 FBLN1 SCAMP2 DUT PSMC4 TSSK4 RAB7A PSAT1 DAG1 GSS PSME3 LEMD3 NAMPT CPSF7 MRPL49 ATP5MF ARL6IP4 NFATC2 CAPZA2 FBL HSPA9 STAU1 PCOLCE UBA6 CLTC GLOD4 SGSH VIM TIMM50 SRSF6 PPIL3 ERLIN2 SPRR1B FSCN1 EPHA2 ASS1 DIS3 CDC42 GLUD1 HTT SUMO3 TOMM6 SEC16A CS PPIL1 EIF3E CDC5L AHNAK MXRA7 STXBP3 NUP160 SLTM EIF3I FAM76B MMUT PCNA ISCA2 ATP5F1D CNPY2 AHCYL1 GFAP HNRNPR CSTF2 PSMD2 COX5B PDLIM1 TRIP10 EFEMP1 ZAR1 THEM6 HDGFL3 VWF DDX24 PAF1 FARSA LCN1 SRSF2 NSDHL HACL2 DLST PTGES3 EEF1E1 DDX54 ORM1 WBP11 UGGT1 XPO7 CNN1 GPD1L SEC61A1 PFDN5 IGFBP3 BPHL NAA15 AK4 ATP6V0D1 FAU MEAK7 WDR18 RAD23B SNU13 PGLS ECI2 RPL17 NDUFB4 F11R DDX6 ANPEP LAMB1 C1QBP RBM34 ATIC POLR1A RPS21 PGK1 POSTN AMY1A LIN7A RPL18 PIGK OGFR FLNC SUN1 RANBP9 NDUFA7 HACD2 CCT5 MICU2 ITGA6 SFT2D2 NEDD8 ACADM GNS SNRPD2 PLPBP PPP2R1A UROD KRT17 CORO2A SF3B4 VDAC2 ERGIC1 PGM3 DNAJA1 SNX2 ARCN1 YWHAE RPL12 TRMT61B GOLIM4 NAPA CHP1 KDM3B PRMT5 OS9 EEF1B2 H1-10 CENPV MTA2 ECH1 EZR SLC7A5 ALDH1A2 NOL11 TP53RK PHF5A POLE3 TXNRD1 ISYNA1 RAB27A ANP32B DKC1 RUVBL2 ADSS2 HLA-F EIF2S1 TMED9 ABHD14B FN1 LPP MRPL40 TMEM205 HSPA4 MRPL1 FXR2 MED1 CCT8 SRSF11 SH3GLB2 RPL35 DDAH2 OLFML3 PSMC3 PRKCSH PYCR1 L1CAM NUDT21 MRPL27 NKIRAS2 RPL11 EWSR1 CHCHD6 TOP2B PPP1R18 FDFT1 RAB8B PLEC API5 PCCA RPS4X DPP7 DROSHA ALDH5A1 DDX21 SARS2 SEPTIN7 RBMX NME9 NAA10 VDAC1 TRAFD1 HELZ2 ZNF221 LMOD1 SEPTIN9 RPL23A KRT9 CHAMP1 FBP1 G3BP1 NANS ADNP CAV1 LYPLA1 STXBP2 DTX3L PNN GLTP MTARC1 ZMPSTE24 PTMA H3C1 MARCKS HNRNPF ENO1 TMSB10 NDUFA6 HUWE1 TCERG1 ATAD3A RPA3 WDHD1 VTN TNS3 SDHB PTGDS GPRC5A ACBD3 SYPL1 DPYSL2 NT5E ALB AKAP8 WASHC2A CPNE1 VCAN CD151 ACP3 APOD VSTM2L PLIN4 NDUFA2 COL6A2 AK1 COTL1 A2M PSMC1 RBM12 HAX1 TMEM109 AHCTF1 SLC35E1 PICALM HNRNPA2B1 DPY30 EDC4 FASN TWF1 RAB5B CCDC47 ARPC1B JPT1 PSPC1 KRT18 TCP1 GCHFR PDP1 KHSRP UBTF PDLIM7 USO1 KPNA2 TCF20 AZU1 USP39 EML4 COMP MYO1D PDCD11 HMOX2 PPA2 NDUFV2 EIF3A NOL3 GLRX3 IGLL5 CAPZA1 ALDH4A1 WASF2 GTF2A2 COL5A1 REPS1 H1-4 DNM1L PSMA1 ATP1B1 TSN GLUL KRT16 TPT1 RPS16 NUP43 PTK2 RPL13A SUPT6H MECP2 EIF3K FTSJ3 CSE1L GAR1 SAMD9 SNX6 NCAPH LMO7 GOT1 RCC2 TAB2

Column: 13046_2026_3854_MOESM7_ESM.xlsx-Cluster_70_lower_after_Apa_ERGi-Unnamed_7
Genes (21): PTCD3 MOCS2 ALDH6A1 STX12 DLD DLST TSC22D1 ATP5PO ACO2 NXF1 PC AKAP7 MMAB MMUT FZD1 SDHC IVD TIMM8B FKBP2 ATP6V1G1 RANBP2

Column: 13046_2026_3854_MOESM7_ESM.xlsx-Cluster_70_lower_after_Apa_ERGi-Unnamed_8
Genes (18): ACO2 SCD NXF1 DLST TMED9 SSBP1 MMUT SDHA ATP6V1G1 SDHC UGT2B4 DLD ADAM10 IGFBP2 MMAB AK2 ATP5PO OXCT1

Column: 13046_2026_3854_MOESM7_ESM.xlsx-Cluster_70_lower_after_Apa_ERGi-Unnamed_9
Genes (13): ALDH6A1 ADAM10 PDAP1 AK2 ISCU IVD ACSS1 ACO2 ALG1 SDHC AARS2 UBQLN1 SDHA

Column: 13046_2026_3854_MOESM7_ESM.xlsx-Cluster_70_lower_after_Apa_ERGi-Unnamed_10
Genes (9): ATP5PO SMARCA2 IGFBP2 DLD SDHA MMUT SDHC ACO2 DLST

Column: 13046_2026_3854_MOESM7_ESM.xlsx-Cluster_70_lower_after_Apa_ERGi-Unnamed_11
Genes (6): SDHA ISCU GOSR1 DLST ACSS1 SDHC

Column: 13046_2026_3854_MOESM7_ESM.xlsx-Cluster_70_lower_after_Apa_ERGi-Unnamed_12
Genes (5): DLD ACO2 ADAM10 SDHC SDHA

Column: 13046_2026_3854_MOESM7_ESM.xlsx-Cluster_70_lower_after_Apa_ERGi-Unnamed_13
Genes (5): DLST DLD ISCU ACO2 ADRA2A

Column: 13046_2026_3854_MOESM7_ESM.xlsx-Cluster_74_Higher_afterApa_ERGi-Unnamed_7
Genes (10): MAP2K3 MSH2 CCND1 ALCAM DCTN5 SELENBP1 EEF1G PLCB3 STAT1 ALDH1A1

Column: 13046_2026_3854_MOESM7_ESM.xlsx-Cluster_74_Higher_afterApa_ERGi-Unnamed_8
Genes (15): CCND1 TUBB VAT1 SELENBP1 AHCY PGM2 DCTN5 ENO1 CDH1 STAT1 PCBD1 EHD1 PLCB3 DYNC1LI2 STAT3

Column: 13046_2026_3854_MOESM7_ESM.xlsx-Cluster_74_Higher_afterApa_ERGi-Unnamed_9
Genes (17): MAPK13 TOLLIP SYTL2 RPA2 DCTN5 DYNC1LI2 NECAP1 CTSZ PSME2 ENO1 TUBB BLVRA CCND1 STAT3 BCAM STAT1 MAN1A2

Column: 13046_2026_3854_MOESM7_ESM.xlsx-Cluster_74_Higher_afterApa_ERGi-Unnamed_10
Genes (11): STAT3 CTSZ MAPK13 SAMHD1 BLVRA TUBB RAN KLC1 MAN1A2 MYH14 STAT1

Column: 13046_2026_3854_MOESM7_ESM.xlsx-Cluster_74_Higher_afterApa_ERGi-Unnamed_11
Genes (7): COPE FNBP1 KLC1 TUBB MAPK13 ADD1 FLNA

Column: 13046_2026_3854_MOESM7_ESM.xlsx-Clusters_21_14_low_in_Abi_ERGi-Unnamed_8
Genes (12): PRKACA SHC1 PPP1CA TMSB4X ACO2 TAB1 ORC4 LDLR NDUFS8 PSMC6 RRAGA FTL

Column: 13046_2026_3854_MOESM7_ESM.xlsx-Clusters_21_14_low_in_Abi_ERGi-Unnamed_9
Genes (12): NDUFS8 RAD1 VCL ACO2 EIF1AX LDLR ZYX PSMC6 SHC1 SDHB TAB1 PPP1CA

Column: 13046_2026_3854_MOESM7_ESM.xlsx-Clusters_21_14_low_in_Abi_ERGi-Unnamed_10
Genes (6): KMT2A RAD1 VCL PRKACA SDHB PPP1CA

Column: 13046_2026_3854_MOESM7_ESM.xlsx-Clusters_14_High_in_Abi_ERGi-Unnamed_8
Genes (6): MAN2B2 NAGA SARS2 CSNK2A2 ENO3 MAN1A2
